Gene lists read by software from the paper's tables and supplementary files (Rummagene). Names were converted to human gene symbols, whatever the organism studied; row order is not kept.

Genes (7): SLC2A5, CD68, P2RY12, CD163, TMEM119, PTPRC, MRC1
Column: 401_2021_Article_2370.nxml--Epitope
Caption: well suited for the analysis of microglia. As discussed earlier, the immunohistochemical reaction against Iba**1**  Commonly used immunomarkers for the characterization of different microglial states in the healthy and diseased murine and human CNS are shownCD11bCD163CD206CD45CD68F4/80Iba1Mac-3MHC-IIP2RY12Pu.1SLC2A5TMEM119

Paper: PMC8498770
